Paper: PMC7313172
Gene lists read by software from the paper's tables and supplementary files (Rummagene). Names were converted to human gene symbols, whatever the organism studied; row order is not kept.

Column: 12885_2020_Article_7092.nxml--Gene
Caption: antifolate abitrexate, BRAF and EGFR inhibition. Other targeted therapeutics displaying cytotoxic effects were the ALK/ROS**1**  Clinical significance SNVs identified in the patient’s tumor cellsABCB1DPYDFGFR4KRASSLCO1B1TAS2R38TP53XPC
Genes (8): ABCB1 XPC FGFR4 DPYD KRAS TAS2R38 TP53 SLCO1B1
